Paper: PMC4269229
Gene lists read by software from the paper's tables and supplementary files (Rummagene). Names were converted to human gene symbols, whatever the organism studied; row order is not kept.

Column: v1.xml-Table_1-Ubiquitination_pathway_subunit
Genes (14): FBXO11, UBE2N, FBXO10, BIRC2, TRAF3, CYLD, TRAF2, TNFAIP3, UBE2V1, BIRC3, SHARPIN, FBXW7, BTRC, TRAF6

Column: v1.xml-Table_1-Gene_symbol
Genes (17): CYLD, TRAF3, FBXW7, FBXO10, CRBN, TNFAIP3, UBE2V1, BIRC2, FBXO11, RNF31, RBCK1, UBE2N, SHARPIN, TRAF2, BTRC, TRAF6, BIRC3
